Paper: PMC8202402
Source: Rummagene, which extracts columns of genes from supplementary tables. Genes are given as human symbols even where the study used another organism, and not in the table's order.

Column: Table_1.xlsx-Página1-Unnamed_0
Caption: samples’ barcode expression and immune type, data were integrated to perform the analysis. In **Supplementary Table 1**  Breast cancer cohort stratification into the immune subtypes  Click here for additional data file
Genes (5): C3, C4A, C5, C2, C6
